Paper: PMC11513484
Source: Rummagene, which extracts columns of genes from supplementary tables. Genes are given as human symbols even where the study used another organism, and not in the table's order.

Column: mmc10.xlsx-Supplementary_Table_3-symbol
Genes (115): A2ML1, ADH1C, ADM, ADRA2A, AHNAK2, ALDH1A1, AMIGO2, ANGPTL4, ANLN, ANXA1, ATP2A3, BCAR3, C19orf33, C3AR1, C7, CA9, CALB2, CAV1, CAV2, CCL19, CD109, CDA, CDH3, CLDN18, COL17A1, CP, CRABP2, CST6, DCBLD2, DKK1, DSG2, DSG3, EGLN3, ENO2, EREG, ERRFI1, FAM3C, FGFBP1, FGG, FN1, G0S2, GATM, GJB2, GP2, GPR87, GPRC5A, GPX2, HMGA2, IGF2BP2, IGF2BP3, IL1RAP, IL20RB, ITGA2, ITGA3, ITGB4, ITGB6, KLK10, KLK6, KLK7, KRT14, KRT17, KRT19, KRT5, KRT6A, KRT7, LAMA3, LAMB3, LAMC2, LDHA, LGALS2, LOXL2, LY6D, LYZ, MBOAT2, MET, MUC16, NMU, NT5E, P4HA1, PADI1, PGC, PIGR, PLA2G2A, PLAU, PLEK2, PLOD2, PMAIP1, POSTN, PPP1R1B, PPY, PTGS2, PYGL, REG4, S100A2, S100A4, SACK1A, SCEL, SERPINB3, SERPINB5, SFRP4, SLC16A3, SLC2A1, SLC4A4, SLPI, SNCG, SPINK1, SPRR1B, TGFBI, TGM2, TMT1A, TNNT1, TNS4, TRIM29, TTR, ZBED2

Column: mmc8.xlsx-Supplementary_Table_1-Unnamed_0; mmc8.xlsx-Supplementary_Table_1-ensembl_id
Genes (1148): AADAC, AARD, ABCA6, ABCB6, ABCC11, ABHD17C, ABTB2, ACACA, ACAP1, ACO2, ACOT11, ACOT7, ACTC1, ACTL6B, ADA2, ADAM15, ADAMTS16, ADAP1, ADAP2, ADARB2, ADGRE1, ADGRE5, ADH1C, ADI1, ADRA2A, AGFG2, AGPAT2, AGT, AHCYL2, AHDC1, AIF1, AIMP2, AK4, AKAP1, AKAP3, AKAP7, AKR7A3, AKR7L, ALDH1A2, ALDH3A1, ALDH4A1, ALDOA, ALDOC, ALOX5AP, ALPL, AMBP, AMH, AMHR2, ANKHD1, ANKHD1-EIF4EBP3, ANKRD30BL, ANKS4B, ANXA10, ANXA13, AOAH, AOC1, APBB1IP, APLN, APOBEC2, APOBEC3D, APOL4, ARHGAP22, ARHGAP25, ARHGAP30, ARHGDIB, ARHGEF39, ARID3A, ARL11, ARL6, ARRDC5, ASAP2, ASB1, ASB12, ASCL1, ASCL2, ASL, ASPHD2, ATG9B, ATOSB, ATP2B4, ATP2C2, ATP5MF-PTCD1, ATP8B1, B3GAT1, B3GNT4, B4GALNT4, BAK1, BANF1, BATF2, BCAS1, BCAT1, BCL11A, BCOR, BEST1, BHLHE22, BIN2, BMP3, BMP8B, BNC1, BOP1, BTC, BTK, BTN3A2, BTNL3, BTNL8, BYSL, C11orf21, C11orf91, C14orf180, C19orf33, C1QA, C1QB, C1QC, C1QTNF6, C1orf162, C1orf167, C2CD4C, C3AR1, C4orf36, C4orf50, C5orf58, C6, C9, C9orf50, CA4, CA9, CACFD1, CALN1, CAPN15, CAPN5, CARNS1, CARTPT, CASZ1, CAVIN4, CBS, CCDC107, CCDC136, CCDC152, CCDC175, CCDC24, CCDC73, CCDC81, CCL24, CCL3, CCL3L3, CCL4L2, CCL5, CCN3, CCNJL, CCR2, CCR3, CCR5, CD151, CD163, CD180, CD19, CD1A, CD1E, CD2, CD244, CD27, CD274, CD38, CD3D, CD3G, CD40, CD44, CD53, CD6, CD84, CD8A, CD96, CDC14A, CDC42EP1, CDC42EP2, CDC45, CDCA7, CDH6, CDHR1, CDHR2, CDK15, CDK18, CDR2L, CEACAM20, CEACAM21, CEACAM4, CEP170B, CFAP263, CFAP57, CFAP70, CFAP99, CFTR, CGB5, CGB8, CHI3L1, CHRM5, CHRNB4, CHST5, CIB4, CIBAR2, CILP2, CIMIP2C, CIST1, CKMT1A, CLCA1, CLDN23, CLEC18B, CLEC2D, CLEC3A, CLEC4D, CLEC4E, CLEC4F, CLEC7A, CLIP2, CLNK, CLPTM1, CMC1, CNTFR, CNTN6, CNTNAP4, CNTNAP5, COL4A4, COLEC10, COLEC11, COLGALT2, COMMD3-BMI1, COX7A2, CPA3, CPA4, CPAMD8, CPM, CPT1A, CRCP, CRIP1, CRIP2, CRISP3, CSF1R, CSF2RA, CSTA, CTLA4, CTNNA1, CTSE, CXCL8, CXCL9, CYBB, CYC1, CYP24A1, CYP2A7, CYP2C8, CYP2S1, CYP4F12, CYP4F8, CYP4V2, CYP7B1, CYSTM1, CYTIP, DAB2IP, DAD1, DBNDD1, DBNDD2, DCPS, DCTN5, DCTPP1, DDI1, DDX3Y, DDX53, DECR2, DEPTOR, DERPC, DGAT1, DGAT2, DHCR7, DHRS9, DKK4, DLGAP4, DMTN, DNAH12, DNAI7, DNPH1, DOC2A, DOCK2, DOCK8, DOK3, DOK4, DOLK, DPEP2, DQX1, DRAXIN, DRD1, DSE, DSTN, DTHD1, DUSP19, DUSP8, DYNLL1, DYNLT4, EBI3, ECE1, EDAR, EDNRA, EEF1A2, EEF1AKMT4, EEF1AKMT4-ECE2, EFNA3, EFNB1, EGFL6, EIF1AX, EIF1AY, EIF3C, EIF3CL, ELAVL3, ELL3, ELOB, EMID1, EN2, ENDOD1, ENDOG, ENTHD1, ENTPD5, ENTREP1, EOMES, EPB41L1, EPHB1, EPHB3, EPHX4, EPPK1, ERG28, ERP27, ESRRG, ETFB, ETHE1, EVI5L, EVL, EZR, FAIM2, FAM151A, FAM161B, FAM178B, FAM180B, FAM50B, FAM78A, FASLG, FASN, FAT2, FBN2, FBP2, FBXO2, FBXO24, FBXO4, FCGR1A, FCGR2A, FCGR2B, FCGR3A, FCRL1, FCRL5, FCRL6, FGA, FGB, FGD2, FGD3, FGF18, FGG, FGR, FIBCD1, FKBP5, FLG, FLT3, FOLR1, FOLR3, FOXI1, FOXO6, FRK, FRMD1, FUNDC1, FUT2, FUT9, FXYD2, FYB1, FZD5, G6PC1, GABARAPL1, GAL3ST3, GAPDH, GATA1, GATA4, GBA2, GDPD2, GFI1, GFUS, GHRL, GJC2, GLB1L2, GLCCI1, GLI2, GLUL, GLYR1, GMDS, GMFG, GNAZ, GOLGA8K, GOLM1, GP1BB, GPER1, GPR141, GPR15, GPR150, GPR171, GPR174, GPR31, GPR35, GPR37, GPR65, GPRC5A, GPRC5C, GPRC5D, GPSM2, GPT, GPT2, GPX2, GRAP2, GRIK4, GRIN2A, GRIN2B, GRK3, GRK5, GRM2, GSDMA, GSTM1, GSTP1, GTF2H2, GZMA, GZMH, GZMK, H1-3, H2AC16, H2AC6, H2BC7, H2BC8, H2BC9, HAL, HAND1, HAVCR2, HCLS1, HCST, HEPHL1, HES5, HES6, HGH1, HHEX, HINT2, HIVEP1, HLA-DMB, HLA-DOA, HLA-DPB1, HLA-DQA1, HLA-DRB5, HMGA1, HMOX2, HOMER2, HOXA10, HOXB1, HOXB5, HOXB8, HP, HR, HRCT1, HRH2, HRNR, HS3ST2, HS6ST1, HSP90AA1, HSP90AB1, HSPA1A, HSPA1B, HSPA5, HSPBAP1, HSPBP1, HSPE1, HTR1B, HTR3A, HTR3E, HTR7, HUS1B, HYDIN, ICAM3, IFIT1B, IFITM10, IFT54, IGF2, IGF2BP3, IGLL5, IGLON5, IGSF21, IGSF5, IGSF9B, IKZF1, IKZF3, IL10RA, IL12A, IL12RB1, IL17REL, IL18R1, IL18RAP, IL2RB, IL33R, IL7R, IL9R, ING2, INHBB, INSYN2B, IPCEF1, IQANK1, IRAG2, IRS4, IRX3, ITGA4, ITGA6, ITGAL, ITGB2, ITPR3, ITPRID1, JAML, JMJD7-PLA2G4B, JSRP1, KCNA3, KCNA5, KCNC4, KCNE1, KCNE3, KCNJ5, KCNN4, KCNQ5, KDM5D, KIT, KLC4, KLF16, KLHL30, KLHL6, KLK10, KLK11, KLK13, KLK14, KLK6, KLK7, KLRB1, KLRC1, KLRC2, KLRC3, KLRC4, KLRD1, KLRK1, KMO, KPTN, KRT4, KRT6B, KRTAP5-1, KYNU, LAIR1, LAMA1, LAMA2, LAPTM5, LAT2, LAX1, LCN2, LCP1, LCP2, LDLR, LGALS7, LGR5, LGR6, LHX8, LILRB1, LILRB3, LILRB4, LIME1, LMCD1, LMX1A, LOC102723475, LOC102724023, LOC105379199, LOC112694756, LOC122513141, LOC124903372, LOC124904411, LOC128071544, LOC128092252, LPCAT4, LRP1B, LRP5, LRRC25, LRRC3, LRRC32, LRRC43, LRRC55, LRRC63, LRRC8A, LTF, LYRM7, M1AP, MAFB, MAGEC2, MANBAL, MANSC1, MAOB, MAP4K1, MAPDA, MAPK3, MAPRE2, MARCHF1, MARCKSL1, MATK, MCM3, MEGF10, MEI1, MERTK, MGAM, MGAT4A, MGLL, MGST1, MGST2, MILR1, MLC1, MLPH, MMP1, MMP19, MMP3, MMP9, MNDA, MNMIP1, MOGAT3, MOGS, MOXD1, MPPED2, MRC1, MROH6, MRPL49, MRPL53, MRPS2, MRPS9, MRRF, MS4A1, MS4A2, MS4A4A, MS4A4E, MS4A6A, MSR1, MSRB1, MT1F, MT1G, MT1H, MTCL1, MTCL3, MTMR11, MTMR8, MTNR1A, MUC13, MUC15, MUC17, MUC21, MUCL3, MYBPC1, MYBPH, MYO1F, MYO1G, MYO3B, MYOM3, MYORG, MYOZ1, MYPN, MZB1, NAA11, NACC2, NALF2, NAPA, NAPRT, NCCRP1, NCR1, NCS1, NDNF, NDUFAF4, NDUFB10, NDUFB6, NECTIN3, NEFM, NEK10, NEURL3, NF2, NHEJ1, NIBAN2, NIPAL1, NKD1, NKX3-1, NLGN4Y, NME8, NOTCH2NLR, NPC1L1, NPDC1, NPIPB2, NPL, NPR3, NQO1, NR1I2, NRG3, NRIP1, NTMT1, NTSR1, NUAK2, NUDT10, NUDT3, NUDT8, NUGGC, NXF3, OBP2A, OCIAD2, OGFRL1, OLFM1, ONECUT3, OR13A1, OR2B2, OR2L8, OR52E5, OR52W1, OR5K1, OSM, OTOG, OXGR1, P2RY10, P2RY13, P4HA3, PAMR1, PAQR4, PARD6A, PARP15, PARVG, PATL2, PAX8, PCBD1, PCDH20, PCDHA2, PCDHGA10, PCDHGB7, PCDHGC5, PCOLCE2, PCSK6, PDE11A, PDE4C, PDGFD, PDGFRA, PDPK1, PDXDC1, PDXP, PFKP, PGAP4, PGK2, PHB1, PHYHIP, PIK3C2B, PIK3CG, PIK3R5, PILRA, PIM2, PIP5K1B, PKD1L3, PKN3, PLA2G10, PLA2G12B, PLA2G2A, PLAGL1, PLCB3, PLCB4, PLEKHG3, PLIN1, PLXNA2, PLXNA3, PLXNB3, PM20D1, PNMA3, PNMT, PNOC, PNP, PNPLA4, POF1B, POLR2H, POU2AF1, PPARGC1B, PPBP, PPDPF, PPP1R12B, PPP4R4, PRAM1, PRAP1, PRICKLE4, PROK1, PROKR1, PRR7, PRRT2, PRRT4, PRRX2, PSG7, PSORS1C1, PSTPIP2, PTGDR, PTGES3L, PTK2B, PTK6, PTPN6, PTPN7, PTPRC, PTPRCAP, PTPRF, PTRH1, PUDP, PVR, PWWP3B, PYGB, QSOX1, RAB1B, RAB39A, RAB3A, RAB6A, RADX, RAET1L, RALGPS1, RAMP1, RANGAP1, RARRES1, RASAL3, RASL10A, RASSF4, RBM38, RCOR2, RD3, RECQL4, REEP1, REG1B, REG3G, RETN, RETSAT, RGCC, RGP1, RGS1, RGS13, RHBDF1, RHBG, RHD, RHOB, RHOBTB3, RIBC2, RNASE1, RNASE2, RNASE6, RNF103, RNF183, RNF212, RNF227, RNF25, RNF5, ROGDI, RP1L1, RPL22L1, RPS10-NUDT3, RPS4Y1, RPS6KL1, RRAS, RTN4R, S100A6, S100A8, S100A9, SAA2-SAA4, SAC3D1, SACK1D, SACK1E, SACS, SAMD12, SAPCD2, SASH3, SCGB3A1, SCIMP, SCML4, SCNN1B, SCNN1G, SDK2, SEC14L6, SELENOW, SEPTIN1, SERPINA3, SERPINA5, SERPINA6, SERPINE1, SERTAD4, SESN1, SFMBT2, SFRP4, SFRP5, SGK1, SGSH, SH2D4A, SH3GLB2, SHB, SHISA7, SHROOM3, SIGLEC10, SIGLEC14, SIGLEC15, SIGMAR1, SIRPG, SIX3, SLA, SLAMF6, SLAMF7, SLAMF8, SLC12A2, SLC14A1, SLC16A1, SLC16A10, SLC16A11, SLC16A6, SLC17A4, SLC17A9, SLC18A2, SLC1A3, SLC22A3, SLC25A23, SLC25A25, SLC25A4, SLC27A4, SLC2A2, SLC2A5, SLC2A6, SLC2A9, SLC35E4, SLC35F2, SLC38A3, SLC39A4, SLC39A8, SLC3A1, SLC45A3, SLC4A4, SLC52A1, SLC5A8, SLC6A8, SLC7A4, SLC8A3, SLC9B2, SLCO2B1, SLFN14, SLITRK4, SMAD6, SMAP2, SMIM33, SMIM47, SMTNL1, SNAI3, SNCAIP, SNTN, SNX10, SNX20, SNX22, SOD3, SORD, SOWAHC, SP140, SPA17, SPAG6, SPATA32, SPDYE13, SPHKAP, SPI1, SPICE1, SPIN2B, SPP1, SPR, SPRR2A, SPTBN1, SRC, SREBF2, SRGAP1, SRGAP3, SRPK1, SRY, SSBP3, SSH2, ST20-MTHFS, ST3GAL1, ST6GALNAC1, ST8SIA4, STAC3, STAG3, STAP1, STBD1, STK17B, STK32A, STMND1, STON1-GTF2A1L, SULT2B1, SUMO1, SURF4, SV2C, SYNGR2, SYT16, SYT6, SYTL3, TACC2, TASL, TBL1Y, TBX20, TBX21, TCP11, TEKT3, TESK1, TESPA1, TEX14, TEX35, TFPI2, THAP3, THEM6, THEMIS, THEMIS2, TINAG, TINAGL1, TLCD5, TLN1, TLR1, TLR6, TLR7, TLR8, TM4SF1, TM4SF5, TM9SF1, TMBIM1, TMC5, TMC7, TMC8, TMED7-TICAM2, TMEM106B, TMEM121B, TMEM139, TMEM184B, TMEM238L, TMEM244, TMEM38A, TMEM63B, TMEM72, TMEM8B, TMIGD2, TMPRSS11A, TMSB4Y, TMUB1, TNFRSF10A, TNFRSF10D, TNFRSF17, TNFSF13B, TNFSF18, TOP1MT, TP53I11, TPPP, TPPP3, TPRG1L, TPSAB1, TRAF3IP3, TRAF7, TREM2, TREML1, TRIM2, TRIM7, TRMT61A, TRNP1, TRO, TRPM2, TRPV6, TSHR, TSPAN15, TSPAN16, TSPAN18, TST, TTC16, TTLL12, TUBB2A, TUBB4A, TUBB4B, TUNAR, TVP23C-CDRT4, TXN, TYROBP, TYRP1, UBAP1, UBQLN4, UCHL1, UGT8, UHRF1, UMOD, UNC5A, UQCC2, USP44, USP9Y, UTP14C, UTY, VASP, VAV2, VAV3, VENTX, VEPH1, VIP, VNN2, VSIG1, VSIG10L, VSIG2, VSIG4, VSTM2L, VWA1, WAS, WFDC1, WFS1, WIPF2, WNT9A, WNT9B, WT1, XIRP1, YBX2, YKT6, ZBED2, ZBP1, ZBTB16, ZBTB18, ZBTB21, ZBTB24, ZCCHC17, ZDHHC11, ZDHHC11B, ZDHHC9, ZFP90, ZFPM1, ZFR2, ZFY, ZNF175, ZNF257, ZNF48, ZNF511-PRAP1, ZNF524, ZNF551, ZNF593, ZNF628, ZNF778, ZNF80, ZNHIT1, ZNRF3, ZSCAN31, ZYG11A

Column: mmc8.xlsx-Supplementary_Table_1-genesymbol
Genes (1161): AADAC, AARD, ABCA6, ABCB6, ABCC11, ABHD17C, ABTB2, ACACA, ACAP1, ACO2, ACOT11, ACOT7, ACTC1, ACTL6B, ADA2, ADAM15, ADAMTS16, ADAP1, ADAP2, ADARB2, ADGRE1, ADGRE5, ADH1C, ADI1, ADRA2A, AGFG2, AGPAT2, AGT, AHCYL2, AHDC1, AIF1, AIMP2, AK4, AKAP1, AKAP3, AKAP7, AKR7A3, AKR7L, ALDH1A2, ALDH3A1, ALDH4A1, ALDOA, ALDOC, ALOX5AP, ALPL, AMBP, AMH, AMHR2, ANKHD1, ANKHD1-EIF4EBP3, ANKRD30BL, ANKS4B, ANXA10, ANXA13, AOAH, AOC1, APBB1IP, APLN, APOBEC2, APOBEC3D, APOL4, ARHGAP22, ARHGAP25, ARHGAP30, ARHGDIB, ARHGEF39, ARID3A, ARL11, ARL6, ARRDC5, ASAP2, ASB1, ASB12, ASCL1, ASCL2, ASL, ASPHD2, ATG9B, ATOSB, ATP2B4, ATP2C2, ATP5MF-PTCD1, ATP8B1, B3GAT1, B3GNT4, B4GALNT4, BAK1, BANF1, BATF2, BCAS1, BCAT1, BCL11A, BCOR, BEST1, BHLHE22, BIN2, BMP3, BMP8B, BNC1, BOP1, BORCS8-MEF2B, BTC, BTK, BTN3A2, BTNL3, BTNL8, BYSL, C11orf21, C11orf91, C14orf180, C19orf33, C1QA, C1QB, C1QC, C1QTNF6, C1orf162, C1orf167, C2CD4C, C3AR1, C4orf36, C4orf50, C5orf58, C6, C9, C9orf50, CA4, CA9, CACFD1, CALN1, CAPN15, CAPN5, CARNS1, CARTPT, CASZ1, CAVIN4, CBS, CCDC107, CCDC136, CCDC152, CCDC175, CCDC24, CCDC73, CCDC81, CCL24, CCL3, CCL3L1, CCL4L2, CCL5, CCN3, CCNJL, CCR2, CCR3, CCR5, CD151, CD163, CD180, CD19, CD1A, CD1E, CD2, CD244, CD27, CD274, CD38, CD3D, CD3G, CD40, CD44, CD53, CD6, CD84, CD8A, CD96, CDC14A, CDC42EP1, CDC42EP2, CDC45, CDCA7, CDH6, CDHR1, CDHR2, CDK15, CDK18, CDR2L, CEACAM20, CEACAM21, CEACAM4, CEP170B, CFAP263, CFAP57, CFAP70, CFAP99, CFTR, CGB5, CGB8, CHI3L1, CHRM5, CHRNB4, CHST5, CIB4, CIBAR2, CILP2, CIMIP2C, CKMT1A, CLCA1, CLDN23, CLEC18B, CLEC2D, CLEC3A, CLEC4D, CLEC4E, CLEC4F, CLEC7A, CLIP2, CLNK, CLPTM1, CMC1, CNTFR, CNTN6, CNTNAP4, CNTNAP5, COL4A4, COLEC10, COLEC11, COLGALT2, COMMD3-BMI1, COX7A2, CPA3, CPA4, CPAMD8, CPM, CPT1A, CRCP, CRIP1, CRIP2, CRISP3, CSF1R, CSF2RA, CSTA, CTLA4, CTNNA1, CTSE, CXCL8, CXCL9, CYBB, CYC1, CYP24A1, CYP2A7, CYP2B6, CYP2C8, CYP2S1, CYP4F12, CYP4F8, CYP4V2, CYP7B1, CYSTM1, CYTIP, DAB2IP, DAD1, DBNDD1, DBNDD2, DCPS, DCTN5, DCTPP1, DDI1, DDX3Y, DDX53, DECR2, DEPTOR, DERPC, DGAT1, DGAT2, DHCR7, DHRS9, DKK4, DLGAP4, DMTN, DNAH12, DNAI7, DNPH1, DOC2A, DOCK2, DOCK8, DOK3, DOK4, DOLK, DPEP2, DQX1, DRAXIN, DRD1, DSE, DSTN, DTHD1, DUSP19, DUSP8, DYNLL1, DYNLT4, EBI3, ECE1, EDAR, EDNRA, EEF1A2, EEF1AKMT4, EEF1AKMT4-ECE2, EFNA3, EFNB1, EGFL6, EIF1AX, EIF1AY, EIF3C, EIF3CL, ELAVL3, ELL3, ELOB, EMID1, EN2, ENDOD1, ENDOG, ENTHD1, ENTPD5, ENTREP1, EOMES, EPB41L1, EPHB1, EPHB3, EPHX4, EPPK1, ERG28, ERP27, ESRRG, ETFB, ETHE1, EVI5L, EVL, EZR, FAIM2, FAM151A, FAM161B, FAM178B, FAM180B, FAM50B, FAM78A, FASLG, FASN, FAT2, FBN2, FBP2, FBXO2, FBXO24, FBXO4, FCGR1A, FCGR2A, FCGR2B, FCGR3A, FCRL1, FCRL5, FCRL6, FGA, FGB, FGD2, FGD3, FGF18, FGG, FGR, FIBCD1, FKBP5, FLG, FLT3, FOLR1, FOLR3, FOXI1, FOXO6, FRK, FRMD1, FUNDC1, FUT2, FUT9, FXYD2, FYB1, FZD5, G6PC1, GABARAPL1, GAL3ST3, GALNT13, GAPDH, GATA1, GATA4, GBA2, GDPD2, GFI1, GFUS, GHRL, GJC2, GLB1L2, GLCCI1, GLI2, GLUL, GLYR1, GMDS, GMFG, GNAZ, GOLGA8K, GOLM1, GP1BB, GPER1, GPR141, GPR15, GPR150, GPR171, GPR174, GPR31, GPR35, GPR37, GPR65, GPRC5A, GPRC5C, GPRC5D, GPSM2, GPT, GPT2, GPX2, GRAP2, GRIK4, GRIN2A, GRIN2B, GRK3, GRK5, GRM2, GSDMA, GSTM1, GSTP1, GTF2H2, GZMA, GZMH, GZMK, H1-3, H2AC16, H2AC6, H2BC7, H2BC8, H2BC9, HAL, HAND1, HAVCR2, HCLS1, HCST, HEPHL1, HES5, HES6, HGH1, HHEX, HINT2, HIVEP1, HLA-DMB, HLA-DOA, HLA-DPB1, HLA-DQA1, HLA-DRB5, HMGA1, HMOX2, HOMER2, HOXA10, HOXB1, HOXB5, HOXB8, HP, HR, HRCT1, HRH2, HRNR, HS3ST2, HS6ST1, HSP90AA1, HSP90AB1, HSPA1A, HSPA1B, HSPA5, HSPBAP1, HSPBP1, HSPE1, HTR1B, HTR3A, HTR3E, HTR7, HUS1B, HYDIN, ICAM3, IFIT1B, IFITM10, IFT54, IGF2, IGF2BP3, IGLL5, IGLON5, IGSF21, IGSF5, IGSF9B, IKZF1, IKZF3, IL10RA, IL12A, IL12RB1, IL17REL, IL18R1, IL18RAP, IL2RB, IL33R, IL7R, IL9R, ING2, INHBB, INSYN2B, IPCEF1, IQANK1, IRAG2, IRS4, IRX3, ITGA4, ITGA6, ITGAL, ITGB2, ITPR3, ITPRID1, JAML, JMJD7-PLA2G4B, JSRP1, KCNA3, KCNA5, KCNC4, KCNE1, KCNE3, KCNJ5, KCNN4, KCNQ5, KDM5D, KIT, KLC4, KLF16, KLHL30, KLHL6, KLK10, KLK11, KLK13, KLK14, KLK6, KLK7, KLRB1, KLRC1, KLRC2, KLRC3, KLRC4, KLRD1, KLRK1, KMO, KPTN, KRT4, KRT6B, KRTAP5-1, KYNU, LAIR1, LAMA1, LAMA2, LAPTM5, LAT2, LAX1, LCN2, LCP1, LCP2, LDLR, LGALS7, LGR5, LGR6, LHX8, LILRB1, LILRB3, LILRB4, LIME1, LMCD1, LMX1A, LOC102723407, LOC102723475, LOC102724023, LOC112694756, LPCAT4, LRP1B, LRP5, LRRC25, LRRC3, LRRC32, LRRC43, LRRC55, LRRC63, LRRC8A, LTF, LYRM7, M1AP, MAFB, MAGEC2, MANBAL, MANSC1, MAOB, MAP4K1, MAPDA, MAPK3, MAPRE2, MARCHF1, MARCKSL1, MATK, MCM3, MEGF10, MEI1, MERTK, MGAM, MGAT4A, MGLL, MGST1, MGST2, MILR1, MLC1, MLPH, MMP1, MMP19, MMP3, MMP9, MNDA, MNMIP1, MOGAT3, MOGS, MOXD1, MPPED2, MRC1, MROH6, MRPL49, MRPL53, MRPS2, MRPS9, MRRF, MS4A1, MS4A2, MS4A4A, MS4A4E, MS4A6A, MSR1, MSRB1, MT-ATP6, MT-ATP8, MT-CO1, MT-CO2, MT-CO3, MT-CYB, MT-ND1, MT-ND2, MT-ND3, MT-ND4, MT-ND4L, MT-ND5, MT-ND6, MT1F, MT1G, MT1H, MTCL1, MTCL3, MTMR11, MTMR8, MTNR1A, MUC13, MUC15, MUC17, MUC21, MUCL3, MYBPC1, MYBPH, MYO1F, MYO1G, MYO3B, MYOM3, MYORG, MYOZ1, MYPN, MZB1, NAA11, NACC2, NALF2, NAPA, NAPRT, NCCRP1, NCOR2, NCR1, NCS1, NDNF, NDUFAF4, NDUFB10, NDUFB6, NECTIN3, NEFM, NEK10, NEURL3, NF2, NHEJ1, NIBAN2, NIPAL1, NKD1, NKX3-1, NLGN4Y, NME8, NOMO2, NOTCH2NLR, NPC1L1, NPDC1, NPIPB2, NPL, NPR3, NQO1, NR1I2, NRG3, NRIP1, NTMT1, NTSR1, NUAK2, NUDT10, NUDT3, NUDT8, NUGGC, NXF3, OBP2A, OCIAD2, OGFRL1, OLFM1, ONECUT3, OR13A1, OR2B2, OR2L8, OR52E5, OR52W1, OR5K1, OSM, OTOG, OXGR1, P2RY10, P2RY13, P4HA3, PAMR1, PAQR4, PARD6A, PARP15, PARVG, PATL2, PAX8, PCBD1, PCDH20, PCDHA2, PCDHGA10, PCDHGB7, PCDHGC5, PCOLCE2, PCSK6, PDE11A, PDE4C, PDGFD, PDGFRA, PDPK1, PDXDC1, PDXP, PFKP, PGAP4, PGK2, PHB1, PHYHIP, PIK3C2B, PIK3CG, PIK3R5, PILRA, PIM2, PIP5K1B, PKD1L3, PKN3, PLA2G10, PLA2G12B, PLA2G2A, PLAGL1, PLCB3, PLCB4, PLEKHG3, PLIN1, PLXNA2, PLXNA3, PLXNB3, PM20D1, PNMA3, PNMT, PNOC, PNP, PNPLA4, POF1B, POLR2H, POU2AF1, PPARGC1B, PPBP, PPDPF, PPIAL4D, PPP1R12B, PPP4R4, PRAM1, PRAP1, PRICKLE4, PROK1, PROKR1, PRR7, PRRT2, PRRT4, PRRX2, PSG7, PSORS1C1, PSTPIP2, PTGDR, PTGES3L, PTK2B, PTK6, PTPN6, PTPN7, PTPRC, PTPRCAP, PTPRF, PTRH1, PUDP, PVR, PWWP3B, PYGB, QSOX1, RAB1B, RAB39A, RAB3A, RAB6A, RADX, RAET1E, RAET1L, RALGPS1, RAMP1, RANGAP1, RARRES1, RASAL3, RASL10A, RASSF4, RBM38, RCAN2, RCOR2, RD3, RECQL4, REEP1, REG1B, REG3G, RETN, RETSAT, RGCC, RGP1, RGS1, RGS13, RHBDF1, RHBG, RHD, RHOB, RHOBTB3, RIBC2, RNASE1, RNASE2, RNASE6, RNF103, RNF183, RNF212, RNF227, RNF25, RNF5, ROGDI, RP1L1, RPL22L1, RPS10-NUDT3, RPS4Y1, RPS6KL1, RRAS, RTN4R, S100A6, S100A8, S100A9, SAA2-SAA4, SAC3D1, SACK1D, SACK1E, SACS, SAMD12, SAPCD2, SASH3, SCGB3A1, SCIMP, SCML4, SCNN1B, SCNN1G, SDK2, SEC14L6, SELENOW, SEPTIN1, SERPINA3, SERPINA5, SERPINA6, SERPINE1, SERTAD4, SESN1, SFMBT2, SFRP4, SFRP5, SGK1, SGSH, SH2D4A, SH3GLB2, SHB, SHISA7, SHROOM3, SIGLEC10, SIGLEC14, SIGLEC15, SIGMAR1, SIRPG, SIX3, SLA, SLAMF6, SLAMF7, SLAMF8, SLC12A2, SLC14A1, SLC16A1, SLC16A10, SLC16A11, SLC16A6, SLC17A4, SLC17A9, SLC18A2, SLC1A3, SLC22A3, SLC25A23, SLC25A25, SLC25A4, SLC27A4, SLC2A2, SLC2A5, SLC2A6, SLC2A9, SLC35E4, SLC35F2, SLC38A3, SLC39A4, SLC39A8, SLC3A1, SLC45A3, SLC4A4, SLC52A1, SLC5A8, SLC6A8, SLC7A4, SLC8A3, SLC9B2, SLCO2B1, SLFN14, SLITRK4, SMAD6, SMAP2, SMIM33, SMTNL1, SNAI3, SNCAIP, SNTN, SNX10, SNX20, SNX22, SOD3, SORD, SOWAHC, SP140, SPA17, SPAG6, SPATA32, SPDYE13, SPHKAP, SPI1, SPICE1, SPIN2B, SPP1, SPR, SPRR2A, SPTBN1, SRC, SREBF2, SRGAP1, SRGAP3, SRPK1, SRY, SSBP3, SSH2, ST20-MTHFS, ST3GAL1, ST6GALNAC1, ST8SIA4, STAC3, STAG3, STAP1, STBD1, STK17B, STK32A, STMND1, STON1-GTF2A1L, SULT2B1, SUMO1, SURF4, SV2C, SYNGR2, SYT16, SYT6, SYTL3, TACC2, TASL, TBL1Y, TBX20, TBX21, TCP11, TEKT3, TESK1, TESPA1, TEX14, TEX35, TFPI2, THAP3, THEM6, THEMIS, THEMIS2, TINAG, TINAGL1, TLCD5, TLN1, TLR1, TLR6, TLR7, TLR8, TM4SF1, TM4SF5, TM9SF1, TMBIM1, TMC5, TMC7, TMC8, TMED7-TICAM2, TMEM106B, TMEM121B, TMEM139, TMEM184B, TMEM238L, TMEM244, TMEM38A, TMEM63B, TMEM72, TMEM8B, TMIGD2, TMPRSS11A, TMSB4Y, TMUB1, TNFRSF10A, TNFRSF10D, TNFRSF17, TNFSF13B, TNFSF18, TOP1MT, TP53I11, TPPP, TPPP3, TPRG1L, TPSAB1, TRAF3IP3, TRAF7, TREM2, TREML1, TRIM2, TRIM7, TRMT61A, TRNP1, TRO, TRPM2, TRPV6, TSHR, TSPAN15, TSPAN16, TSPAN18, TST, TTC16, TTLL12, TUBB2A, TUBB4A, TUBB4B, TUNAR, TVP23C-CDRT4, TXN, TYROBP, TYRP1, UBAP1, UBQLN4, UCHL1, UGT8, UHRF1, UMOD, UNC5A, UQCC2, USP44, USP9Y, UTP14C, UTY, VASP, VAV2, VAV3, VENTX, VEPH1, VIP, VNN2, VSIG1, VSIG10L, VSIG2, VSIG4, VSTM2L, VWA1, WAS, WFDC1, WFS1, WIPF2, WNT9A, WNT9B, WT1, XIRP1, YBX2, YKT6, ZBED2, ZBP1, ZBTB16, ZBTB18, ZBTB21, ZBTB24, ZCCHC17, ZDHHC11, ZDHHC11B, ZDHHC9, ZFP90, ZFPM1, ZFR2, ZFY, ZNF175, ZNF257, ZNF48, ZNF524, ZNF551, ZNF593, ZNF628, ZNF778, ZNF80, ZNHIT1, ZNRF3, ZSCAN31, ZYG11A

Column: mmc9.xlsx-Supplementary_Table_2-symbol
Genes (505): A2M, ABCA8, ABI3, ABI3BP, ACP5, ADAMDEC1, ADAMTS1, ADIPOQ, AIM2, AKNA, AKR7A3, ALDH1A3, ALOX5AP, ANGPTL1, AOAH, AOX1, APBB1IP, APLNR, APOC1, APOD, APOE, APOL3, APOLD1, AQP1, ARHGAP15, ARHGAP25, ARHGAP30, ARHGAP9, ARHGDIB, ASPN, BASP1, BCL2, BCL2A1, BIN2, BLK, BOC, C16orf89, C1QA, C1QB, C1QC, C1R, C1S, C1orf162, C3, C3AR1, C5AR1, C6, C7, CA9, CADM3, CALCRL, CCDC69, CCDC80, CCL17, CCL19, CCL2, CCL21, CCL22, CCR1, CCR2, CCR4, CCR5, CCR7, CD14, CD163, CD180, CD19, CD1C, CD1D, CD1E, CD2, CD22, CD247, CD248, CD27, CD28, CD300A, CD300LF, CD36, CD37, CD38, CD3D, CD3E, CD3G, CD4, CD48, CD5, CD52, CD53, CD6, CD69, CD7, CD72, CD74, CD79A, CD79B, CD83, CD84, CD86, CD8A, CD8B, CD93, CD96, CEL, CFD, CFH, CH25H, CHI3L2, CHIT1, CIITA, CILP, CLEC10A, CLEC2B, CLEC4A, CLEC4E, CLEC7A, CMKLR1, COL15A1, COL1A2, COL3A1, COL6A3, COLEC11, COLEC12, COMP, CORO1A, CPA1, CPA2, CPA3, CPB1, CPVL, CPXM1, CR2, CRISPLD2, CSF1R, CSF2RB, CST7, CTLA4, CTSG, CTSK, CTSW, CXCL10, CXCL11, CXCL12, CXCL13, CXCL5, CXCL9, CXCR4, CXCR6, CYBRD1, CYP1B1, CYP3A5, CYTH4, CYTIP, CYYR1, DCN, DOCK10, DOCK2, DOCK8, DOK2, DOK3, DPEP2, DPT, DUSP1, DUSP2, EBI3, EDNRB, EGLN3, EGR2, ELN, EMP1, EPHA3, ETS1, EVI2A, EVI2B, F13A1, F2R, FABP4, FAM107A, FAM78A, FBLN1, FBLN2, FBLN5, FBN1, FCER1A, FCER1G, FCER2, FCGR2A, FCGR3A, FCN1, FCRL1, FCRL3, FCRLA, FGD3, FGL2, FGR, FLI1, FMNL1, FMO1, FMO2, FNBP1, FOLR2, FOSB, FPR1, FPR3, GABRP, GAPT, GAS1, GAS7, GBP4, GBP5, GEM, GFPT2, GIMAP4, GIMAP6, GIMAP7, GIMAP8, GLIPR1, GLIPR2, GMFG, GPNMB, GPR171, GPR183, GPR65, GPSM3, GPX3, GYPC, GZMA, GZMB, GZMH, GZMK, GZMM, HAS1, HAVCR2, HBB, HCK, HCLS1, HCST, HEYL, HLA-DMA, HLA-DMB, HLA-DOA, HLA-DOB, HLA-DPA1, HLA-DPB1, HLA-DQA1, HLA-DQB1, HMOX1, HSD11B1, HSPB6, HTRA3, HVCN1, IAPP, ICAM1, ICAM3, IDO1, IFI16, IFI44L, IFIT3, IFITM1, IGFBP4, IGFBP5, IGSF6, IKZF1, IKZF3, IL10RA, IL16, IL18BP, IL1R1, IL24, IL2RA, IL2RB, IL33, IL6, IL7R, INPP5D, IRF4, IRF8, ITGA4, ITGAL, ITGAM, ITGAX, ITGB2, ITGBL1, ITK, JAK3, KLHL6, KLRB1, LAIR1, LAMA2, LAMP3, LAPTM5, LAT2, LAX1, LBP, LCK, LCP1, LCP2, LDHB, LILRA5, LILRB1, LILRB2, LILRB4, LIMD2, LPAR1, LPL, LPXN, LRRC25, LSP1, LST1, LTB, LTBP2, LTF, LUM, LY86, LY96, LYVE1, MADCAM1, MAL, MAP4K1, MATN3, MEOX1, MEOX2, MERTK, MFAP4, MFAP5, MGP, MIF, MLPH, MMP19, MMP2, MMP9, MMRN1, MNDA, MOXD1, MPEG1, MS4A1, MS4A4A, MS4A6A, MSR1, MT1A, MYO1F, MYO1G, NCF2, NCF4, NCKAP1L, NFAM1, NFATC2, NGFR, NKG7, NOXA1, NR4A3, OGN, OLFML2B, OLFML3, OLR1, OMD, P2RY13, PARVG, PAX5, PDCD1, PDGFRA, PI16, PIK3CD, PIK3R5, PILRA, PITX1, PKP3, PLA2G2A, PLA2G2D, PLA2G7, PLEK, PLEKHO2, PLXDC2, PMP22, PODN, POU2AF1, PPP1R16B, PPY, PRELP, PREX1, PRF1, PRKCB, PRRX1, PSTPIP1, PTGIS, PTPN7, PTPRC, PTX3, PYHIN1, RAB31, RAC2, RAMP3, RARRES1, RASAL3, RASGRP2, RASSF2, RASSF7, RBP5, RBP7, RCSD1, REG1B, REG3A, REG3G, RFTN1, RGS1, RHOH, RNASE6, RSPO3, RUNX3, S100A8, S100A9, S100B, S1PR1, S1PR4, SAMHD1, SAMSN1, SCARA3, SCARA5, SCN7A, SCPEP1, SDS, SELL, SELP, SERPINE1, SERPINE2, SERPINF1, SERPING1, SFRP1, SFRP2, SFRP4, SIGLEC1, SIRPA, SIRPG, SIT1, SLA, SLA2, SLAMF1, SLAMF6, SLAMF7, SLAMF8, SLC15A3, SLC1A3, SLC30A8, SLC9A9, SLCO2A1, SLCO2B1, SLIT2, SLIT3, SMAP2, SNAI1, SNX20, SOCS3, SP140, SPARC, SPARCL1, SPI1, SPIB, SPN, SPOCK2, SPRR1A, SRGN, SST, ST8SIA4, STAB1, STAP1, STAT4, STK17B, SULF1, SUSD3, SVEP1, SYT8, TAGAP, TBC1D10C, TCL1A, TEK, TFF3, TGFB3, THBS1, THBS4, THY1, TIGIT, TIPE3, TLR10, TLR4, TM4SF5, TMC8, TMEM119, TNFAIP3, TNFRSF13C, TNFRSF17, TNFRSF1B, TNFSF13B, TNFSF8, TRAF3IP3, TRAT1, TREM2, TRIM22, TYROBP, VCAM1, VCAN, VPREB3, WDFY4, WIPF1, ZAP70, ZCCHC24
